Paper: PMC11671999
Gene lists read by software from the paper's tables and supplementary files (Rummagene). Names were converted to human gene symbols, whatever the organism studied; row order is not kept.

Column: ard-83-12-s010.pdf-0-Gene
Genes (5): PADI4, PADI6, PADI1, PADI3, PADI2
